Paper: PMC9646535
Source: Rummagene, which extracts columns of genes from supplementary tables. Genes are given as human symbols even where the study used another organism, and not in the table's order.

Column: Table_1.xlsx-Table_S1-Unnamed_1
Caption: related to the progression of bladder cancer were selected from the GSEA database ( **Supplementary Table 1**)  Click here for additional data file
Genes (590): FGF7, IL6R, JUN, CASP3, CHP2, FGF3, RFNG, FASLG, CD19, DUSP7, IL37, JUND, PRKCA, NGF, IL1R2, PDK2, PAK2, FLNB, TP53, FGF20, DUSP2, SOS2, PRKX, IFNA6, IFNA13, RPS6KA4, PLA2G4E, CREBBP, FGF22, RASGRP4, MAPK8IP2, TRIB3, CASP8, GNA12, CAB39, IFNL3, CHP1, INS, CDKN2A, SOCS4, CACNG1, CACNA1E, CACNA1D, FGFR4, FLNC, YWHAH, MAP3K20, PPP2CA, KLB, MAPKAPK5, TSC1, ARRB1, SMAD2, PIAS3, IL19, HSPB1, PPP3CC, SNW1, HDAC1, CLCF1, STAT4, PPP3CA, PIK3R1, IRS2, STAT5B, MAP3K3, TAOK1, FRS2, IL2, CNTFR, THEM4, TGFBR2, PIK3C3, PLA2G2A, RAP1A, IFNA7, MAX, GSK3A, HES5, SOCS1, IL2RG, FAS, STRADB, IFNA8, IL12B, TGFB1, RASGRP1, STAT6, JAK1, SRF, TRAF6, LIF, GHR, PLA2G4A, EP300, SOCS7, EIF4G2, IL10, RAC1, IL15RA, MAP3K2, CD83, NTRK1, PTCRA, PTPRR, FGF18, IFNE, YWHAB, PRL, TAB2, MKNK2, PLA2G12A, PDE3B, AKT2, LEP, FOXO4, FGFR3, PSEN1, HSP90AA1, DVL1, MAPK9, IFNGR2, CCND1, FGF21, MAP3K12, IL21, RELA, NFKBIA, CACNA1G, IFNB1, IKBKB, DUSP6, EIF4G1, IL21R, PARP1, GADD45A, IL2RA, IL23R, RRAS2, CASP2, MLST8, FGF16, DUSP9, FGF6, BDNF, TNFRSF1B, FGF14, CCND2, CACNA2D3, BAD, BRAF, DUSP5, CNTF, DAXX, CRADD, CSF2RB, IFNL2, NUMBL, MAPK14, DUSP4, TNFRSF1A, DFFB, LIFR, PLA2G4B, NFATC2, IL7, NR4A1, HSPA8, KAT2A, GADD45B, EPOR, SPRY2, CACNA1I, PRKAA1, IL22RA2, FGF8, APH1A, GH2, CD8B, IL13RA1, IRF9, CISH, INPP5D, GADD45G, CRKL, PLA2G1B, MAML1, DLL3, RPS6KA6, DUSP8, APC, MAP2K7, FGF11, PDGFA, STAT2, IL18, MAPK8IP3, STK11, TBX21, JAK2, DUSP16, PRKCB, CACNG8, CACNB2, DDIT3, TLR9, NTRK2, PDGFRB, IFNG, PLA2G2F, AKT1, IL12A, CBLC, ATF2, FGF12, CRLF2, IFNK, MAP3K6, MAP3K11, ARRB2, PPP5C, RB1, NF1, MAPK8IP1, RASGRF2, GSK3B, DUSP3, IL20RA, BCL2L1, MAP4K4, PRKCG, CACNA1B, TAOK2, DUSP1, CRK, GNLY, SPRY1, CACNB3, GZMB, STRADA, CTBP1, IFNA5, BAG4, PIK3CG, EGF, EIF4G3, FGF1, EPO, RAC3, CACNG4, IL26, IL23A, SOCS5, DUSP14, FADD, IL11RA, CACNA1C, TNFAIP3, CACNA2D4, IFNW1, MAML3, IARS1, DTX3, GRB2, MAPKAPK3, MAP2K3, JMJD7-PLA2G4B, PIK3R4, MAPK7, CAB39L, NTF4, CIRSR, CYTH3, TRAF2, FGF2, IKBKG, PLA2G5, EIF4EBP1, IL22RA1, IL15, PDPK1, RPTOR, MAP3K14, ARHGDIB, IL12RB2, AKT3, PTPN6, PIK3CD, STK3, IL1A, LEPR, MRAS, HDAC2, EIF4E, IL9, LAMP3, PPM1B, IL13, CSNK2A1, IFNL1, TRADD, PIAS1, PLA2G12B, CSH1, GNG12, PIK3R2, ADAM17, MAPK12, IL1B, RPS6KA2, IFNGR1, ECSIT, CACNA2D1, CACNG7, IGFBP1, CXCL9, IL22, NUMB, PIAS4, MAML2, STAT1, TSLP, CTF1, DVL3, IL10RB, PRKAG1, PRKAA2, MAPK8, A1BG, NOTCH2, CACNB4, CD14, MAPKAPK2, MAP3K13, CSF2, PIK3CB, TGFB3, CXCL10, SMAD7, CACNB1, CACNG3, PPM1A, DTX2, RAC2, MAP4K1, LAMTOR3, FLNA, MAP3K8, RPS6KA5, IL24, IL10RA, LMNA, PSEN2, TGFBR1, PLA2G2C, EIF4B, STAT5A, IL4, SPRED1, MAP2K5, DUSP10, TAB1, MAP3K4, CDH1, MFNG, CSF3R, MECOM, LMNB2, IL7R, IL13RA2, FGFR2, IL12RB1, MTOR, NFKB1, RHEB, TNF, FOS, HSPA1L, CASP9, CACNA2D2, FGF23, PLA2G2D, NOTCH1, IFNA1, CD55, IL27, YWHAE, RPS6, PTPN5, PSENEN, CCL1, IL3RA, SPRY4, KL, DVL2, PTPN7, MAP4K2, LMNB1, IFNA10, CTBP2, PRKACG, PRKACB, SKIL, STAM2, JAG1, PRLR, IFNAR1, ATF4, MAP3K1, PLA2G10, ELK4, PIM1, PRKAB2, GH1, TAOK3, MAP2K6, RPS6KA3, TYK2, NLK, IL20, DLL4, NOTCH4, CCL5, STMN1, PRKAG3, IL1R1, HES1, ELK1, FGF19, OSMR, MAPK3, SMAD3, RBPJL, NOTCH3, JAK3, FGF9, SPRED2, CHUK, STAM, PPP3R1, INSR, RIPK1, FGF10, HSPA6, MADD, FGF4, IL2RB, HSPA2, MAP2K4, IRF1, CACNG5, FOXO1, PIK3CA, DLL1, MAP2K1, SOCS3, YWHAG, PPP1R13B, PAK1, JAG2, CACNG2, IFNA16, IFNAR2, MAP3K7, IL9R, IFNA14, PTPN11, EEF2K, CDC25B, RASGRP2, MKNK1, CCND3, CBL, CACNA1F, PIAS2, PLA2G2E, CSF2RA, PIK3R3, SMAD4, MAP3K5, TGFB2, PTEN, PIK3R5, EIF4A1, PDGFRA, SHC1, GAB1, MYD88, IL6ST, SPRY3, TSC2, MMP2, CXCL8, MPL, IL11, FGF17, PLA2G3, IL5, DTX3L, STK4, S100A9, MAPK1, DAPP1, KAT2B, CACNA1H, KRAS, PLA2G6, PRF1, RAP1B, FGFR1, DFFA, SOCS2, RASA2, PRKDC, EXOSC1, PPP3R2, MEF2C, OSM, CDC42, STAT3, SFN, MAP4K3, IL6, IL17A, TEC, CACNG6, MAPT, NCSTN, RPS6KA1, RRAS, DTX1, FGF5, NFKB2, NTF3, PRKACA, IL4R, FGF13, CEBPB, IFNA21, NCOR2, DTX4, IL3, HSPA1B, MAP2K2, YWHAQ, CBLB, IRS1, YWHAZ, EIF3A, BTK, IL5RA, LFNG, CACNA1S, IFNA17, PRKAB1, RPS6KB1, IFNA4, RAF1, RAPGEF2, MYC, CACNA1A, RASA1, MAPK13, MAPK11, SOS1, RASGRP3, FOXO3, IFNA2, CXCL13, PDGFB, RASGRF1, NRAS, SPTAN1, MOS, IFNLR1, RELB, MAPK10, TPO, ZFYVE9, PRKAG2, IL20RB, HSPA1A, PPP3CB, RBPJ, EGFR, EIF4A2, CSF3, NFATC4, DOK1, HRAS

Column: Table_1.xlsx-Table_S2-Table_S2_Summary_of_the_primers_of_IIRS_genes
Caption: related to the progression of bladder cancer were selected from the GSEA database ( **Supplementary Table 1**)  Click here for additional data file
Genes (6): IL10, MYC, CD247, TLR2, GAPDH, FN1

Column: Table_1.xlsx-Table_S4-Unnamed_1
Caption: related to the progression of bladder cancer were selected from the GSEA database ( **Supplementary Table 1**)  Click here for additional data file
Genes (85): IFNB1, PRF1, TNF, CXCL1, HMGB1, CXCL12, CTNNB1, CXCR3, IFNA1, CD27, IL1B, PTPRC, GZMB, CD247, CXCL10, STAT1, IL13, CXCL13, STAT3, CCR6, B2M, CSF2, IDO1, CD40, EGFR, KIT, CD274, TNFRSF4, IL2, TNFSF4, IL1A, TNFRSF9, ICOSLG, FN1, CCL5, TLR2, CCR5, AKT1, CCL3, FOS, IFNG, VCAM1, JAK2, CD40LG, IL10, PDCD1, IL6, ARG1, CD2, MYD88, IL18, RELA, CD4, PDCD1LG2, TLR7, FOXP3, TLR4, STAT5B, IL4, CCL2, TLR1, CXCR4, CXCL8, TP53, HIF1A, PTGS2, CXCL9, CD28, PPARG, TLR3, ICAM1, CXCR5, MYC, LAG3, CD86, HAVCR2, TLR9, VEGFA, TGFB1, CCR7, CTLA4, CCL4, CCL22, KLRK1, NFKBIA
